Paper: PMC9691308
Source: Rummagene, which extracts columns of genes from supplementary tables. Genes are given as human symbols even where the study used another organism, and not in the table's order.

Column: 5967078.f1.docx-1-Target
Caption: Table S1. The 106 common targets of ZQFZ granule against NSCLC. Table S2. Top 5 BP, CC, and MF pathway terms enriched in ZQFZ granule against NSCLC. Table S3. Molecular docking of core targets with top 5 compounds ranked by degree. Table S4. Structures of the known inhibitors for the core targets  Click here for additional data file
Genes (10): MAPK8, IL6, TNF, SRC, EGFR, CASP3, PTGS2, HSP90AA1, STAT3, CTNNB1

Column: 5967078.f1.docx-2-Target; ECAM2022-5967078.nxml--Target; ECAM2022-5967078.pdf-12-Target
Genes (8): IL6, TNF, STAT3, PTGS2, SRC, CTNNB1, EGFR, HSP90AA1

Column: ECAM2022-5967078.nxml--Gene_symbol
Caption: the core targets were used to validate the molecular docking. It is shown in **Table 5**  Molecular docking of the known inhibitors with core targetsIL-6SRCCTNNB1STAT3TNFEGFRHSP90AA1PTGS2
Genes (41): MMP9, ABL1, MMP2, CYP19A1, HSP90AA1, PPARA, ABCB1, SRC, APP, IL6, AHR, TLR4, ICAM1, CDK4, AR, PTPN11, MAPK14, ACE, LCK, MET, IL2, PLAU, CTNNB1, PARP1, PTPRC, MCL1, CASP3, FYN, KIT, ERBB2, PDGFRB, PPARG, ESR1, EGFR, MAPK8, RELA, NR3C1, TNF, PTGS2, CCND1, STAT3

Column: ECAM2022-5967078.pdf-3-Gene_symbol
Genes (12): PTGS2, TNF, ERBB2, EGFR, STAT3, HSP90AA1, CASP3, IL6, SRC, CCND1, ESR1, CTNNB1

Column: ECAM2022-5967078.pdf-4-Gene_symbol
Genes (29): MAPK14, PTPN11, PPARA, ABL1, NR3C1, MAPK8, PARP1, FYN, MET, PLAU, AHR, CYP19A1, PPARG, APP, MCL1, IL2, TLR4, ABCB1, PDGFRB, CDK4, ACE, MMP2, KIT, MMP9, PTPRC, AR, LCK, RELA, ICAM1

Column: ECAM2022-5967078.pdf-11-Target
Genes (7): PTGS2, STAT3, CASP3, EGFR, HSP90AA1, MAPK8, TNF
